Paper: PMC6748609
Gene lists read by software from the paper's tables and supplementary files (Rummagene). Names were converted to human gene symbols, whatever the organism studied; row order is not kept.

Column: kmab-11-07-1640549-s001.docx-4-Antigen-binding_specificity
Caption: Supplemental Material
Genes (11): CD33, EGFR, ERBB2, IL13, IL4, LGR5, MET, PDGFC, RSPO2, RSPO3, TNFRSF10B

Column: kmab-11-07-1640549-s001.docx-6-HC
Caption: Supplemental Material
Genes (6): EGFR, ERBB2, IL13, IL4, MET, TCN1

Column: kmab-11-07-1640549-s001.docx-6-LC
Caption: Supplemental Material
Genes (5): EGFR, ERBB2, IL13, IL4, MET
